Paper: PMC7846526
Source: Rummagene, which extracts columns of genes from supplementary tables. Genes are given as human symbols even where the study used another organism, and not in the table's order.

Column: 10875_2020_885_MOESM1_ESM.docx-0-Gene
Caption: analysis, and TLR testing of patient fibroblasts are shown in previous reports and the **Supplementary Electronic Materials and methods**  (DOCX 403 kb)
Genes (5): EPG5, C5, IRAK4, C8A, STK4
